Paper: PMC9536790
Gene lists read by software from the paper's tables and supplementary files (Rummagene). Names were converted to human gene symbols, whatever the organism studied; row order is not kept.

Column: keab942_supplementary_data.docx-1-Gene
Caption: See **supplementary data**  Click here for additional data file
Genes (17): HLA-DRA FAS SGF29 TNFSF11 STAT4 TYK2 ANKRD55 PTPN22 FOXP1 UBE2L3 PTPN2 CCR3 RUNX1 IL2RA AHI1 ZFP36L1 IL2RB
